Paper: PMC6196992
Gene lists read by software from the paper's tables and supplementary files (Rummagene). Names were converted to human gene symbols, whatever the organism studied; row order is not kept.

Column: BMRI2018-1650456.nxml--Gene
Genes (7): CD163, IL1B, CD80, IL6, CCR2, IL10, GAPDH
